Paper: PMC11787193 (part 4 of 11)
Gene lists read by software from the paper's tables and supplementary files (Rummagene). Names were converted to human gene symbols, whatever the organism studied; row order is not kept.

Column: 441_2024_3933_MOESM1_ESM.xlsx-LVSC_RPSA_C2-Genes
Genes (2260): AAK1, ABHD17A, ABI1, ACADM, ACAP2, ACAT1, ACAT2, ACBD3, ACBD6, ACER3, ACIN1, ACKR3, ACLY, ACOT13, ACOT9, ACOX1, ACP4, ACSL4, ACTA2, ACTB, ACTG1, ACTG2, ACTN1, ACTN4, ACTR10, ACTR2, ACTR3, ACYP1, ADAM19, ADAM9, ADH5, ADI1, ADM, ADRM1, AEBP1, AEBP2, AFAP1, AFF4, AGPS, AGTR1, AHR, AIMP1, AK4, AK6, AKAP9, AKR1A1, ALAS1, ALCAM, ALDOA, ALKAL1, ALYREF, AMOTL2, ANAPC13, ANAPC15, ANKFY1, ANKHD1, ANKRD1, ANKRD12, ANKRD13A, ANKRD17, ANKRD37, ANKRD39, ANO6, ANTKMT, ANTXR1, ANTXR2, ANXA1, ANXA2, ANXA4, ANXA5, ANXA6, ANXA7, AOPEP, AP1S1, AP1S2, AP2B1, AP2M1, AP2S1, AP3B1, AP3S1, APBB3, APC, APH1A, APIP, APLP2, APOOL, APP, APPL1, APRT, ARCN1, AREG, ARF1, ARF4, ARF5, ARF6, ARFGAP3, ARFIP1, ARGLU1, ARHGAP1, ARHGAP21, ARHGAP28, ARHGAP29, ARHGAP42, ARHGAP5, ARHGDIA, ARHGEF2, ARID1B, ARID4A, ARID4B, ARID5B, ARL1, ARL3, ARL6IP1, ARL6IP5, ARL8B, ARMC1, ARMC10, ARNT, ARPC1B, ARPC2, ARPC3, ARPC4, ARPC5, ARPC5L, ASCC3, ASH1L, ASNS, ASPDH, ASPH, ASPN, ASRGL1, ATF3, ATF4, ATF6, ATG3, ATL3, ATP1B1, ATP2A2, ATP2B4, ATP5F1A, ATP5F1C, ATP5F1D, ATP5IF1, ATP5MC1, ATP5MC2, ATP5MC3, ATP5ME, ATP5MG, ATP5MK, ATP5PB, ATP5PF, ATP5PO, ATP6AP2, ATP6V0B, ATP6V1C1, ATP6V1D, ATP6V1E1, ATP6V1F, ATP6V1G1, ATRX, ATXN10, ATXN2, AUP1, AURKAIP1, AXL, B2M, B3GNT2, BACH1, BAD, BAG1, BAZ1A, BBX, BCAP29, BCAS4, BCAT1, BCAT2, BCCIP, BCKDK, BCL10, BCL6, BCL7C, BCLAF1, BECN1, BET1, BGN, BHLHE40, BICC1, BIRC2, BLTP3B, BLVRB, BNIP2, BNIP3, BNIP3L, BOD1L1, BOK, BPNT2, BPTF, BRD2, BRD4, BRD7, BRD9, BRI3, BRWD1, BST2, BTBD7, BTF3, BTF3L4, BTG3, BUB3, BUD23, BUD31, BZW1, BZW2, C11orf58, C12orf57, C15orf40, C18orf21, C19orf53, C1QBP, C1QTNF1, C1orf122, C1orf198, C1orf21, C1orf53, C21orf91, C3orf38, C5orf15, C5orf24, C6orf62, C9orf78, CAB39L, CACYBP, CALCOCO2, CALD1, CALHM5, CALM1, CALM3, CALR, CALU, CAMK2D, CAMLG, CAMSAP2, CAMTA2, CANX, CAP1, CAPG, CAPN2, CAPNS1, CAPRIN1, CAPZA1, CAPZA2, CAPZB, CARHSP1, CASP3, CASP6, CAST, CAV2, CAVIN1, CAVIN3, CBLB, CBX3, CCAR1, CCDC107, CCDC124, CCDC142, CCDC25, CCDC34, CCDC50, CCDC59, CCDC6, CCDC80, CCDC88A, CCDC9, CCDC90B, CCL2, CCL5, CCN1, CCN2, CCN3, CCNB1IP1, CCND1, CCND2, CCND3, CCNG1, CCNI, CCNL1, CCNL2, CCNY, CCPG1, CCSER2, CCT3, CCT4, CCT5, CCT6A, CCT7, CCT8, CD151, CD164, CD2AP, CD44, CD47, CD63, CD79A, CD81, CD9, CDC34, CDC37, CDC37L1, CDC42, CDC42BPA, CDC42EP3, CDC42EP5, CDC50A, CDC5L, CDH11, CDH2, CDK2AP1, CDK6, CDKN1A, CDV3, CEBPB, CEBPZ, CEP170, CERCAM, CERS2, CETN3, CFAP298-TCP10L, CFAP36, CFAP69, CFDP1, CFL1, CFL2, CGGBP1, CHCHD1, CHCHD5, CHD1, CHD3, CHD9, CHIC2, CHID1, CHLSN, CHMP2A, CHMP4B, CHP1, CHPT1, CHRAC1, CHRDL1, CHRNB1, CHSY1, CIAO2B, CIB1, CIRSR, CISD2, CISD3, CITED2, CLDN1, CLDND1, CLEC14A, CLIC4, CLINT1, CLIP1, CLTA, CLTB, CLTC, CLU, CMAS, CMC1, CMPK1, CMPK2, CNBP, CNEP1R1, CNIH1, CNIH4, CNN1, CNN2, CNN3, CNOT4, CNOT7, COL12A1, COL14A1, COL15A1, COL1A1, COL1A2, COL3A1, COL4A2, COL5A1, COL5A2, COL6A1, COL8A1, COLGALT1, COMMD2, COMMD4, COPA, COPB1, COPB2, COPG1, COPS2, COPS3, COPS5, COPS6, COPZ2, CORO1B, CORO1C, COX20, COX4I1, COX4I2, COX5A, COX5B, COX6A1, COX7A1, COX7A2, COX7A2L, COX7B, COX7C, COX8A, COXFA4, CPEB2, CPEB4, CPNE1, CPNE3, CREB3, CREB3L1, CREB3L2, CREG1, CRIM1, CRK, CRLF1, CRLS1, CRTAP, CRYAB, CS, CSDE1, CSNK1A1, CSNK1D, CSNK2A2, CSRP1, CSRP2, CST3, CSTB, CTBP1, CTDNEP1, CTDSP2, CTNNA1, CTNNB1, CTNND1, CTSA, CTSB, CTSC, CTSD, CTSF, CTSH, CTSV, CTTN, CUEDC2, CUL1, CUL3, CUTA, CUX1, CWC15, CXCL2, CXXC5, CYB5A, CYBA, CYBRD1, CYC1, CYCS, CYP1B1, CYP20A1, CYP51A1, CYTH2, CZIB, DAB2, DAG1, DARS1, DAZAP1, DBI, DBN1, DBNDD2, DCAF7, DCBLD2, DCN, DCTN2, DCTN3, DCTN6, DCUN1D5, DCXR, DDAH1, DDAH2, DDIT4, DDOST, DDRGK1, DDX17, DDX21, DDX24, DDX3X, DDX46, DDX5, DDX6, DEAF1, DEGS1, DEK, DENND2B, DENND2C, DENR, DERL1, DERL2, DES, DHDH, DHX29, DHX36, DHX9, DIABLO, DIAPH2, DICER1, DIP2B, DIPK1A, DKK3, DLD, DLGAP4, DNAJA1, DNAJA2, DNAJB4, DNAJB6, DNAJC1, DNAJC10, DNAJC19, DNAJC5, DNAJC7, DNAJC8, DNASE1L1, DNTTIP2, DPCD, DPM1, DPM2, DPY30, DPYSL2, DPYSL3, DRAP1, DSC2, DST, DSTN, DTD1, DUSP1, DUT, DYNC1I2, DYNC1LI1, DYNC1LI2, DYNLL1, DYNLL2, DYNLT1, DYNLT3, EAPP, EBPL, ECHS1, ECM1, ECM2, EEA1, EEF1A1, EEF1B2, EEF1D, EEF1G, EEF2, EFEMP2, EFR3A, EGR1, EHBP1L1, EIF1, EIF1AX, EIF1B, EIF2A, EIF2AK2, EIF2AK4, EIF2S2, EIF3A, EIF3D, EIF3E, EIF3F, EIF3G, EIF3H, EIF3I, EIF3J, EIF3L, EIF3M, EIF4A1, EIF4A2, EIF4A3, EIF4B, EIF4E, EIF4E2, EIF4EBP1, EIF4G2, EIF4G3, EIF4H, EIF5B, ELAVL1, ELF1, ELF2, ELK3, ELOB, ELOC, ELOVL6, EMC2, EMC3, EMC7, EMG1, EMILIN1, EML4, EMP1, EMP3, ENAH, ENDOV, ENHO, ENO1, ENY2, EP300, EPAS1, EPB41L2, EPDR1, EPRS1, EPS15, EPS8, ERBB3, ERBIN, ERG28, ERGIC2, ERGIC3, ERH, ERLEC1, ERO1A, ERP44, ESD, ESF1, ESM1, ESYT2, ETF1, ETFA, ETNK1, ETS1, ETV1, EVA1B, EVI5, EXOC1, EXOC5, EXT1, EZR, F3, FAABTP, FABP3, FADS3, FAF2, FAM111A, FAM114A1, FAM114A2, FAM13C, FAM162A, FAM168B, FAM177A1, FAM204A, FAM32A, FAM3A, FAM3C, FAM76A, FAM89B, FARP1, FASN, FBLIM1, FBN1, FBXL20, FBXL3, FBXL5, FBXO11, FBXO22, FBXO30, FBXO32, FBXO39, FBXO9, FBXW11, FCGRT, FDFT1, FDPS, FDX1, FER, FERMT1, FERMT2, FGF2, FH, FHL1, FHL2, FHL3, FIBP, FILIP1L, FKBP10, FKBP14, FKBP2, FKBP3, FKBP7, FKBP8, FKBP9, FLAD1, FLII, FLNA, FLNB, FMOD, FN1, FNBP1, FNDC3A, FNDC3B, FNTA, FOLR2, FOS, FOXP1, FOXS1, FRZB, FSTL1, FSTL3, FTL, FUBP1, FUNDC1, FUNDC2, FXR1, FYN, FYTTD1, G3BP1, G3BP2, G6PD, GADD45A, GADD45B, GADD45G, GALK1, GALK2, GALNT1, GAMT, GARIN5A, GARS1, GAS6, GATD1, GBE1, GCC2, GDI2, GET1, GET3, GFUS, GGCX, GGH, GGNBP2, GHITM, GINM1, GJA1, GLG1, GLIPR1, GLIPR2, GLMP, GLRX3, GLS, GLT8D1, GLUD1, GMPS, GNAI1, GNAI2, GNAI3, GNB1, GNB2, GNG10, GNPDA2, GNS, GOLGA7, GOLGB1, GOLIM4, GOLM2, GOLT1B, GORASP2, GPAA1, GPBP1, GPI, GPS2, GPX1, GPX4, GPX8, GRB2, GRN, GRSF1, GSK3B, GSN, GSPT1, GSTM3, GSTO1, GTF2B, GTF2E2, GTF2H5, GTF2I, GYG1, H2AJ, H2AZ1, H3-3A, HACD1, HACD2, HACD3, HACD4, HADHA, HADHB, HBP1, HBQ1, HBS1L, HDAC2, HDAC7, HDGF, HDGFL3, HDIP1, HEBP1, HECTD1, HERC6, HERPUD1, HERPUD2, HES1, HEY2, HIF1A, HIGD1A, HIGD2A, HINT1, HK1, HLTF, HM13, HMG20B, HMGB2, HMGCS1, HMGN3, HNRNPA1, HNRNPA2B1, HNRNPD, HNRNPDL, HNRNPH1, HNRNPH3, HNRNPK, HNRNPLL, HNRNPM, HNRNPR, HNRNPU, HOOK3, HP1BP3, HPS5, HRAS, HSBP1, HSD11B1L, HSD17B10, HSD17B4, HSD3B7, HSDL2, HSP90AB1, HSP90B1, HSPA4, HSPA5, HSPA8, HSPA9, HSPB1, HSPB6, HSPD1, HSPE1, HSPG2, HTRA1, HYCC1, HYPK, IAH1, IARS1, IBTK, ICAM1, ID2, ID3, IDH1, IDH2, IDI1, IER3, IER5, IFI30, IFI44, IFI44L, IFIH1, IFIT1, IFIT5, IFITM3, IFNGR2, IFT20, IGF2BP2, IGFBP2, IGFBP4, IGFBP7, IK, IKBIP, IL11, IL18, IL6ST, ILF2, ILK, IMMP1L, INHBA, INSIG1, IPO4, IPO5, IPO7, IQGAP1, IRAG1, IRF2BP2, IRF3, IRF7, ISCU, ISG15, ISLR, ISM1, ITFG1, ITGA1, ITGA2B, ITGA5, ITGA8, ITGAV, ITGB1, ITM2B, ITM2C, ITSN1, IVNS1ABP, JAG1, JAK1, JDP2, JKAMP, JMJD1C, JMJD8, JPT1, KANK2, KARS1, KCMF1, KCNAB3, KCTD10, KDELR2, KDELR3, KDM5B, KGD4, KIAA0930, KIF1B, KIF1C, KIF2A, KIF5B, KIFAP3, KIN, KLF10, KLF3, KLF4, KLF6, KLF7, KLHDC2, KLHL24, KMT2E, KPNA4, KPNB1, KRAS, KRCC1, KRTCAP2, KTN1, LAMA4, LAMB1, LAMC1, LAMP1, LAMP2, LAMTOR1, LAMTOR2, LAMTOR3, LAMTOR5, LAP3, LAPTM4A, LARP1, LARS1, LASP1, LATS2, LDB1, LDLR, LENG8, LEPROT, LEPROTL1, LGALS1, LGALS3, LGALS3BP, LGMN, LHFPL6, LIMA1, LIMCH1, LIMS2, LIN7C, LIPG, LITAF, LLPH, LMAN1, LMAN2, LMNA, LMO7, LMOD1, LOX, LOXL1, LOXL2, LRCH3, LRP10, LRPAP1, LRRC42, LRRFIP1, LRRFIP2, LSAMP, LSM14A, LSM3, LSM7, LSM8, LTBP1, LTBP2, LUC7L3, LUM, LUZP1, LXN, LY96, LYPLA1, M6PR, MACF1, MACROH2A1, MAGED1, MAGOH, MAGOHB, MAGT1, MANF, MAP1A, MAP1B, MAP1LC3A, MAP1LC3B, MAP2K2, MAP2K3, MAP3K8, MAP4, MAP4K3, MAP4K4, MAP4K5, MAP7D1, MAPK1, MAPK12, MAPK1IP1L, MAPK6, MAPKAPK2, MAPRE1, MAPRE2, MARCHF5, MARCHF6, MARCHF7, MARCKS, MAT2A, MAT2B, MAX, MBD2, MBNL1, MCCC1, MCEE, MCRIP1, MCUB, MDH1, MDH2, MDM2, MDM4, MEA1, MED1, MED13L, MED31, MED4, MED6, MED8, MEF2A, MESD, MESP2, METAP2, METTL9, MEX3D, MFAP1, MFAP4, MFAP5, MFF, MFGE8, MFRP, MFSD1, MGAT1, MGAT4A, MGMT, MGP, MGST1, MGST3, MIB1, MICOS13, MICU2, MIEN1, MIER1, MIF, MIMS2, MISP3, MKKS, MLF2, MMADHC, MMD, MMP14, MMP2, MMP23B, MOB1A, MOB4, MOCS2, MORC2, MORF4L1, MORF4L2, MORN2, MPC2, MPDZ, MPHOSPH8, MRC2, MRPL11, MRPL13, MRPL15, MRPL17, MRPL18, MRPL2, MRPL20, MRPL22, MRPL24, MRPL27, MRPL3, MRPL33, MRPL37, MRPL38, MRPL40, MRPL42, MRPL43, MRPL51, MRPL52, MRPL55, MRPL57, MRPS10, MRPS12, MRPS15, MRPS18B, MRPS18C, MRPS21, MRPS24, MRPS25, MRPS26, MRPS7, MSL3, MSMO1, MSN, MSRB3, MT-ATP6, MT-CO1, MT-CO2, MT-CO3, MT-CYB, MT-ND1, MT-ND2, MT-ND3, MT-ND4, MT-ND5, MT-ND6, MTCH1, MTDH, MTERF3, MTURN, MVB12A, MVD, MVP, MX1, MX2, MXD4, MXRA8, MYBL1, MYBPH, MYCBP2, MYDGF, MYH11, MYL12A, MYL6, MYL9, MYLK, MYO1C, MYO1D, MYO1E, MYO5A, MYOF, N4BP1, NAA20, NABP2, NAGK, NAMPT, NANS, NAP1L1, NAP1L4, NARS1, NAV3, NAXE, NBR1, NCK1, NCKAP1, NCOR2, NDFIP1, NDFIP2, NDUFA1, NDUFA10, NDUFA11, NDUFA13, NDUFA2, NDUFA5, NDUFA8, NDUFA9, NDUFAB1, NDUFAF3, NDUFB10, NDUFB11, NDUFB2, NDUFB3, NDUFB4, NDUFB6, NDUFB7, NDUFB8, NDUFB9, NDUFC2, NDUFS2, NDUFS3, NDUFS4, NDUFS5, NDUFV1, NDUFV2, NECTIN3, NEDD1, NEDD8, NEDD9, NEK7, NELFE, NEMF, NENF, NET1, NEXN, NFE2L2, NFIC, NFIL3, NFKBIA, NFKBIB, NFKBIZ, NFU1, NIBAN1, NID2, NIFK, NIN, NIPA2, NIPBL, NIPSNAP3A, NME1, NME2, NOL4L, NOL7, NONO, NOP10, NOP58, NOTCH2, NOVA1, NPC2, NPEPPS, NPM1, NPTN, NPY, NQO2, NR2F1, NR2F2, NR3C1, NRAS, NRBP1, NRG1, NRP2, NSA2, NSMCE1, NSRP1, NT5C2, NTAN1, NUAK1, NUB1, NUCKS1, NUCLEOLIN, NUDC, NUDT21, NUDT3, NUFIP2, NUP50, NUPR1, NUTF2, OAS2, OAZ1, OAZ2, OCIAD2, OGA, OLA1, OPTN, ORMDL2, OSBPL8, OSBPL9, OSTC, OSTF1, OSTM1, OTUB1, OXA1L, OXR1, P3H1, P3H4, P4HA1, P4HA2, P4HB, PABPN1, PAFAH1B1, PAIP1, PAIP2, PAK2, PALLD, PALM2AKAP2, PAPOLA, PAPSS1, PAPSS2, PAQR9, PARK7, PARP8, PARVA, PAWR, PBDC1, PBRM1, PCBD1, PCBP1, PCBP2, PCDH17, PCDH18, PCGF5, PCM1, PCMT1, PCMTD1, PCNP, PCOLCE, PCP4L1, PCSK1N, PCYT1A, PDAP1, PDCD10, PDCD5, PDCD6, PDE1A, PDE5A, PDHA1, PDIA3, PDIA4, PDIA6, PDK1, PDLIM1, PDLIM5, PDLIM7, PEA15, PEDS1, PEF1, PEG10, PELO, PFDN1, PFDN2, PFDN4, PFDN6, PFKL, PFN1, PFN2, PGAM1, PGAP2, PGK1, PGLS, PGP, PGRMC1, PHB1, PHF11, PHF20L1, PHF3, PHF5A, PHGDH, PHLDA2, PHLDB1, PHLDB2, PHTF2, PHYH, PI4K2B, PICALM, PIGC, PIM1, PITPNB, PJA2, PKDCC, PKIA, PKN2, PLA2G4A, PLAC9, PLAU, PLAUR, PLCB1, PLD3, PLEC, PLEKHA3, PLEKHF1, PLEKHO1, PLK2, PLOD1, PLOD2, PLP2, PLPP1, PLS3, PLSCR1, PLSCR3, PLXDC2, PMAIP1, PMEPA1, PML, PMPCB, PNISR, PNN, PNO1, PNPLA2, PNPLA8, PNRC1, PNRC2, POLB, POLE4, POLR1D, POLR1F, POLR2D, POLR2E, POLR2F, POLR2G, POLR2I, POMP, PON2, POP7, POSTN, PPA1, PPHLN1, PPIB, PPIC, PPIG, PPIL3, PPP1CA, PPP1CB, PPP1CC, PPP1R12A, PPP1R14B, PPP1R18, PPP1R21, PPP1R35, PPP2CA, PPP2CB, PPP2R1A, PPP2R2A, PPP2R3C, PPP2R5E, PPP3CA, PPP3CB, PPP4C, PPP4R2, PPP4R3A, PPP4R3B, PPP6C, PRDX1, PRDX2, PRDX3, PRDX4, PRDX5, PRELP, PRICKLE2, PRKAR1A, PRKCI, PRKCSH, PRMT1, PROS1, PRP4K, PRPF40A, PRPF6, PRR13, PRRC1, PRRC2A, PRRC2C, PRRX1, PRRX2, PRXL2A, PSAP, PSAT1, PSMA1, PSMA3, PSMA4, PSMA5, PSMA6, PSMA7, PSMB1, PSMB2, PSMB3, PSMB4, PSMB7, PSMB8, PSMC1, PSMC2, PSMC3, PSMC4, PSMC5, PSMC6, PSMD1, PSMD13, PSMD14, PSMD2, PSMD4, PSMD6, PSMD7, PSMD8, PSME1, PSME2, PSMG4, PSPC1, PSPH, PTBP1, PTBP3, PTGES, PTGES3, PTGIS, PTGR3, PTGS2, PTOV1, PTP4A1, PTP4A2, PTPA, PTPN11, PTPN12, PTPN13, PTPN18, PTTG1IP, PUF60, PUM1, PUM2, PXK, PYCR1, PYGL, QARS1, QDPR, QKI, QRICH1, R3HDM1, RAB10, RAB11A, RAB11B, RAB18, RAB1A, RAB1B, RAB31, RAB34, RAB3GAP2, RAB5A, RAB5C, RAB6A, RAB7A, RABAC1, RABEP1, RAC1, RAC3, RACK1, RAD21, RAD23A, RAD23B, RAI14, RALA, RALBP1, RALY, RAMP1, RANBP1, RANBP2, RAP1A, RAP1B, RARA, RARRES1, RARRES2, RARS1, RASA1, RASA3, RASAL2, RASSF3, RB1CC1, RBBP7, RBFOX2, RBM14, RBM18, RBM25, RBM39, RBM42, RBM5, RBM8A, RBMS1, RBMS2, RBMS3, RBMX, RBPJ, RBPMS, RBX1, RCAN2, RCN2, RDX, REEP3, REEP5, RELA, REM1, RER1, REX1BD, REXO2, RFESD, RFK, RFNG, RFXANK, RHBDF1, RHEB, RHOA, RHOB, RHOD, RHOQ, RIDA, RIOK3, RLBP1, RNASE4, RND3, RNF10, RNF11, RNF13, RNF146, RNF170, RNF181, RNF19A, RNF19B, RNF7, RNFT1, RNH1, RNMT, RNPEP, RNPS1, ROBO1, ROCK1, ROCK2, ROMO1, RPA3, RPL10, RPL11, RPL15, RPL17-C18orf32, RPL18, RPL18A, RPL19, RPL21, RPL22, RPL22L1, RPL23, RPL24, RPL26, RPL26L1, RPL27, RPL27A, RPL28, RPL29, RPL3, RPL30, RPL31, RPL32, RPL34, RPL35, RPL36A-HNRNPH2, RPL36AL, RPL37, RPL37A, RPL38, RPL39, RPL4, RPL5, RPL6, RPL7, RPL7L1, RPL8, RPLP0, RPLP2, RPN1, RPS11, RPS12, RPS13, RPS15, RPS16, RPS17, RPS18, RPS2, RPS20, RPS21, RPS23, RPS25, RPS27A, RPS28, RPS3A, RPS4X, RPS5, RPS6, RPS8, RPS9, RPSA, RRAGC, RRAS, RRBP1, RSF1, RSL1D1, RSL24D1, RSRC2, RSU1, RTF1, RTN4, RTRAF, RUSC2, RWDD1, RYK, S100A10, S100A11, S100A2, S100A4, S100A6, SAMD4A, SAMD9, SAP18, SAR1A, SAR1B, SARAF, SARS1, SASH1, SAT1, SC5D, SCAF11, SCAMP1, SCAMP3, SCAND1, SCARB2, SCD, SCFD1, SCOC, SCP2, SDC2, SDCBP, SDF2, SDF4, SDHB, SDHC, SDHD, SEC11A, SEC11C, SEC13, SEC22B, SEC23A, SEC24D, SEC31A, SEC61A1, SEC61B, SEC61G, SEC62, SEC63, SEL1L, SELENOF, SELENOH, SELENOM, SELENOS, SELENOT, SELENOW, SEMA3C, SENP6, SEPTIN11, SEPTIN2, SEPTIN7, SERBP1, SERF2, SERINC1, SERINC3, SERP1, SERPINB6, SERPINE1, SERPINE2, SERPINH1, SERTAD1, SERTAD3, SESTD1, SETD2, SF3A3, SF3B1, SF3B2, SF3B6, SFPQ, SFRP1, SFRP2, SFRP4, SFT2D1, SGCE, SH3BGR, SH3BGRL3, SH3GLB1, SHISA4, SHISA5, SHOC2, SHOX2, SIPA1L1, SIX3, SKA2, SKIC3, SKIC8, SKIL, SKP1, SLC10A3, SLC16A3, SLC20A1, SLC25A1, SLC25A17, SLC25A3, SLC25A36, SLC25A4, SLC25A5, SLC30A7, SLC30A9, SLC33A2, SLC35A3, SLC35B1, SLC38A2, SLC39A7, SLC3A2, SLC40A1, SLC4A7, SLC71A2, SLIRP, SLK, SLMAP, SMAD7, SMAD9, SMAP1, SMAP2, SMARCA2, SMARCA4, SMARCA5, SMARCD3, SMARCE1, SMC1A, SMC2, SMC3, SMC6, SMCHD1, SMDT1, SMIM14, SMIM15, SMIM19, SMIM7, SMNDC1, SMS, SMTN, SNAP23, SNF8, SNRNP25, SNRNP70, SNRPC, SNRPD1, SNRPD2, SNRPE, SNRPF, SNTB2, SNU13, SNW1, SNX14, SNX18, SNX2, SNX3, SNX4, SNX6, SNX9, SOD1, SOD2, SON, SP110, SPAG8, SPAG9, SPARC, SPATS2L, SPCS1, SPCS2, SPCS3, SPG21, SPON2, SPPL2A, SPRED1, SPTBN1, SQLE, SQSTM1, SRGAP1, SRI, SRP14, SRP19, SRP72, SRP9, SRPK1, SRPRA, SRRM1, SRRM2, SRSF10, SRSF11, SRSF3, SRSF4, SRSF6, SRSF7, SRXN1, SS18L2, SSB, SSPN, SSR1, SSR2, SSR3, SSR4, SSRP1, ST13, ST6GALNAC4, ST8SIA1, STAG2, STAM2, STARD3NL, STARD4, STAT1, STAU1, STEAP1, STK17A, STK38L, STOM, STOML2, STPG4, STRAP, STRN3, STT3B, STUB1, STX11, STX12, STX8, SUCLG1, SUCLG2, SUGT1, SUMF1, SUMO1, SUMO2, SUPT4H1, SURF4, SVEP1, SWI5, SYAP1, SYF2, SYNCRIP, SYNPO2, SYPL1, SYS1, SZRD1, TAB2, TAF10, TAF1D, TAGLN, TALDO1, TARS1, TASOR, TAX1BP1, TAX1BP3, TBC1D20, TBC1D23, TBC1D9B, TBCA, TCEA1, TCEA2, TCEA3, TCF25, TCP1, TEAD1, TENT5A, TERF2IP, TFG, TFPI2, TGFB2, TGFBR2, TGIF1, TGIF2-RAB5IF, THBS1, THOC2, THOC7, THRAP3, THYN1, TIA1, TIAL1, TIMM10, TIMM17B, TIMM8B, TIMP1, TIPARP, TJP1, TKT, TLE1, TLE5, TLK1, TLN1, TM2D1, TM2D2, TM9SF2, TM9SF3, TMA7, TMBIM6, TMCO1, TMED10, TMED3, TMED4, TMED5, TMED7, TMEM106B, TMEM106C, TMEM11, TMEM126B, TMEM129, TMEM147, TMEM14A, TMEM160, TMEM165, TMEM200A, TMEM205, TMEM208, TMEM223, TMEM243, TMEM248, TMEM263, TMEM41B, TMEM45A, TMEM47, TMEM50A, TMEM50B, TMEM59, TMEM59L, TMEM60, TMEM65, TMEM70, TMEM98, TMEM9B, TMF1, TMOD3, TMSB10, TMSB4X, TMX1, TNC, TNFAIP3, TNFSF12, TNIP1, TNPO1, TNS1, TOB2, TOMM20, TOMM7, TOMM70, TOP1, TOP2B, TOPORS, TOR1AIP2, TP53INP1, TPD52L2, TPI1, TPM1, TPM3, TPM4, TPP1, TPR, TPRG1L, TPT1, TRA2B, TRAM1, TRAPPC3, TRAPPC4, TRAPPC5, TRIM22, TRIM25, TRIM28, TRIM8, TRIO, TRIP11, TRIP12, TRIR, TRMT112, TSKU, TSLIG3A, TSPAN3, TSPAN31, TSPAN6, TSPO, TSR3, TTC14, TTC3, TTLL7, TUBA1B, TUBB, TUBB2B, TUBB6, TUSC3, TWF1, TXNDC15, TXNDC17, TXNDC5, TXNDC9, TXNIP, TXNL1, TXNL4A, TXNRD1, U2SURP, UAP1, UBA1, UBAP2, UBAP2L, UBB, UBC, UBE2A, UBE2B, UBE2D2, UBE2D3, UBE2H, UBE2K, UBE2L6, UBE2M, UBE2NL, UBE2Q1, UBE2R2, UBE2V1, UBE2W, UBE3A, UBL5, UBQLN1, UBXN1, UBXN2A, UBXN4, UBXN6, UCHL1, UCHL3, UCHL5, UCK2, UFC1, UFL1, UGDH, UGP2, UNC50, UQCC3, UQCR10, UQCRC1, UQCRC2, UQCRFS1, UQCRQ, UROD, USO1, USP14, USP15, USP16, USP18, USP47, USP53, USP8, USP9X, UTP6, UTRN, VAMP5, VAPA, VASN, VASP, VAT1, VBP1, VCAN, VCL, VCP, VDAC1, VDAC2, VDAC3, VEGFC, VEZF1, VGLL3, VIM, VIRMA, VKORC1, VKORC1L1, VLDLR, VMP1, VPS25, VPS26A, VPS28, VPS29, VPS35, VPS36, VPS4B, VPS51, VSTM4, VTI1B, WAC, WAPL, WARS1, WASF2, WASHC3, WASHC4, WASL, WBP1L, WBP4, WDR1, WDR45, WDR82, WDR83OS, WFDC1, WNT5B, WSB1, WSB2, WTAP, WWTR1, XBP1, XPC, XPO1, XPO4, XRN2, XTBD1, YAP1, YBX1, YBX3, YIF1A, YIPF2, YIPF3, YIPF4, YIPF5, YKT6, YPEL3, YTHDC1, YTHDF2, YWHAB, YWHAH, YWHAQ, YWHAZ, YY1, ZBTB1, ZC2HC1A, ZC3H13, ZC3H15, ZC3HAV1, ZCCHC17, ZCCHC24, ZCRB1, ZDHHC20, ZEB2, ZER1, ZFAND5, ZFAND6, ZFP36, ZFP36L1, ZFR, ZMAT3, ZMIZ1, ZMYND11, ZNF277, ZNF292, ZNF511, ZNF664, ZNFX1, ZNHIT1, ZNHIT6, ZRANB2, ZYX
